Gene lists read by software from the paper's tables and supplementary files (Rummagene). Names were converted to human gene symbols, whatever the organism studied; row order is not kept.

Genes (14): CD160, TIGIT, IL10, IL2RA, TNFSF14, LTA, TGFB1, IL6, NECTIN2, CTLA4, PDCD1LG2, LAG3, CD86, TNFSF13B
Column: fonc-10-01132.nxml--LUAD
Caption: in LUAD. The biological functions of genes integrated into the signature are presented in **Table 1**  Functions of the genes included in the prognostic signaturesGene symbolADORA2ABTLAIL2RAKLRC1LTATMEM173TNFRSF17TNFRSF18TNFSF13BTNFSF4TNFSF9VSIRKDR

Genes (13): IL2RA, ADORA2A, KDR, TNFRSF18, TNFSF9, TNFSF4, VSIR, BTLA, LTA, STING1, KLRC1, TNFSF13B, TNFRSF17
Column: fonc-10-01132.nxml--Unnamed_3

Paper: PMC7390926
